Source: Rummagene, which extracts columns of genes from supplementary tables. Genes are given as human symbols even where the study used another organism, and not in the table's order.

Genes (12): EEF2 FOXD1 MEOX2 MSX2 PAX6 RPLP0 SIX1 SOX1 SOX2 TBX1 TBX15 TWIST1
Column: 13578_2025_1443_MOESM4_ESM.docx-0-Name

Genes (6): AGO1 AGO2 AGO3 AGO4 TUT4 TUT7
Column: 13578_2025_1443_MOESM8_ESM.xlsx-miRNA_biogenesis_genes-Unnamed_2

Genes (369): ABCC9 ABHD12B ABLIM2 ABTB2 ACAP1 ADAMTSL1 ADCY2 ADCYAP1R1 ADGRA1 AK6 ALCAM ANKRD61 AP1AR AP1S1 AP2A2 APBA1 APLN APOBEC3F ARC ARHGAP11A ARHGAP11B ARHGAP23 ARHGDIA ARHGEF10 ARMCX4 ARPP21 ATF6B ATOH8 BAMBI BCL11A BORCS5 BRD10 C3orf52 C8orf58 CACNA1E CAMK2N1 CARS1 CCDC112 CCDC167 CCDC17 CDC42BPB CDH4 CDH7 CDK3 CDKN2C CELF4 CELF5 CELF6 CHAT CHL1 CHN2 CHST7 CITED1 CKLF-CMTM1 CLIC1 CLN8 CLSPN CMTM7 CNN2 CNOT3 CNPY1 CNR1 CNTN4 CNTN6 COBLL1 COL8A1 CPLANE2 CRABP1 CSKMT CX3CL1 CYTH1 DCAF11 DCBLD1 DDAH2 DDC DDX24 DDX60L DEAF1 DIPK1A DIPK2A DLEC1 DLG5 DNM1 DOK5 DPF3 DRC8 E2F2 EDDM13 EFEMP2 EGR1 EIF5B ELAVL3 ELFN1 EML6 EN1 EN2 EPB41L4A EPHB6 EPN2 ERVW-1 FAM20A FAM3C FBLL1 FGF14 FGFRL1 FGGY FMN2 FOLH1 FRG1 FRMD5 FTSJ3 FUOM GABRA2 GAD2 GATAD2B GBX2 GHR GNAO1 GNB4 GNL1 GNRH1 GPHN GPM6A GRIA4 GRIN2B GRM2 GRM3 GSDME GTF2H2 GTF2H2C_2 GUCY1A2 H2BC26 HAAO HECTD3 HERC3 HHIP HIRIP3 HLA-DQA1 HS3ST3A1 HS3ST3B1 HYI ID1 ID3 IFFO2 IFI44 IFI44L IKZF1 INAFM2 INSL6 INSYN1 IRF2BPL IRS1 IRX1 IRX2 IRX5 ITGA4 ITGA9 ITGB5 JAZF1 KAT2B KAZN KCNA3 KCND3 KCNJ8 KIF3C KIF5C KLF15 KLF6 KLRG1 LAMA2 LIFR LIMCH1 LIMS3 LPL LRP1B LRP4 LRRC7 LRRN2 MAGI1 MAGI2 MAK16 MAP6D1 MAP7 MAPK10 MAPT MARK1 MASP1 MBOAT1 MDGA2 MIDEAS MLYCD MN1 MSH5 MT-ND6 MTCL1 MTSS1 MYB NAB2 NAIP NALF1 NCAN NECAB2 NEK10 NETO1 NFIA NHLH2 NMNAT2 NOM1 NPTXR NRG3 NRXN1 NSG1 NSG2 NTN4 NTRK2 NXPH1 OPRK1 OSMR OTP OTUB2 PABPC5 PAFAH2 PAM16 PAX7 PCDH10 PCDH15 PCDH8 PCDHB3 PCDHGA12 PDE1A PDE8A PDGFRB PDPN PDZRN3 PHC3 PHLPP1 PITPNM2 PKDCC PLA2G2C PLEKHM3 PNPLA3 PODXL POLR3G PPP1R17 PPP2R2C PPT2 PRPF31 PRTG PSD2 PTDSS2 PTP4A3 PTPRO PTPRZ1 PWWP3A PXDC1 RAB31 RAB6B RABGAP1L RALYL RCAN1 RDH10 REEP1 RGMA RHBDL3 RHOJ RIPOR2 RMND5B RSPH1 RTL5 RTN4R RUMY1 RXRB SACK1H SAMD3 SAMD5 SASH1 SCN1A SCN3A SCN3B SDC3 SEC14L1 SEMA5B SEMA7A SEZ6 SGIP1 SH2D3C SH3D19 SH3KBP1 SH3PXD2A SHC4 SHISA3 SIRAL2 SLC12A4 SLC17A5 SLC1A4 SLC25A25 SLC27A3 SLC2A3 SLC39A7 SLC41A2 SLIT1 SLIT2 SLIT3 SLITRK1 SLITRK2 SMARCA2 SMCR8 SNTG1 SOCS2 SOX8 SPDYE1 SPDYE16 SPDYE5 SPMIP6 SPOCK1 SPOCK2 SPRYD3 ST3GAL2 STARD13 STMN4 STX1A SULF2 SUSD6 SYNDIG1 SYNM SYTL4 TACC1 TAF3 TCF20 TES TET3 TGFBR3 TIAM2 TLE5 TMEM132C TMEM150C TMEM50B TOX2 TPRN TRIB2 TSPAN19 TSSK4 TTN TUNAR UGT2B4 UNC13A UNC5C USP27X VCAM1 VGLL3 VLDLR VXN WNT5A XKR4 ZBTB20 ZDHHC11 ZDHHC11B ZEB2 ZFP82 ZNF160 ZNF211 ZNF35 ZNF445 ZNF536 ZNF547 ZNF660 ZNF791 ZP3 ZRSR2
Column: 13578_2025_1443_MOESM9_ESM.xlsx-IC-NSCs-Unnamed_1

Genes (2341): A2M AADAT AAMP AARSD1 ABCA8 ABCE1 ABHD13 ABHD14B ABHD17C ABHD3 ABHD5 ABLIM2 ABTB2 ABTB3 ACAA1 ACAA2 ACADSB ACAP2 ACAT1 ACO1 ACO2 ACOT11 ACSL1 ACSL6 ACSS1 ACTN1 ACTR2 ACTR3 ACTR5 ADAM23 ADAMTS3 ADAR ADAT1 ADCY1 ADCYAP1R1 ADD1 ADGRA1 ADGRA2 ADGRL2 ADGRL3 ADGRV1 ADHFE1 ADI1 ADM ADO ADORA2B ADPRS ADSS1 AFAP1 AFAP1L2 AFF3 AGAP1 AGAP3 AGPAT3 AHNAK AHSA1 AIFM1 AK1 AK4 AKIP1 AKIRIN2 AKT1 AKT2 ALAS1 ALDH1A3 ALDH5A1 ALKAL2 ALYREF AMER1 AMER2 AMMECR1 AMOTL1 ANAPC10 ANAPC15 ANKH ANKIB1 ANKLE2 ANKRD13A ANKRD13B ANKRD16 ANKRD20A1 ANKRD44 ANKRD50 ANKRD6 ANKS1A ANO6 ANPEP ANTXR2 ANXA6 AP1B1 AP1G1 AP1S1 AP3B2 AP3S1 AP5Z1 APBA1 APCDD1 APEX1 APH1B APLNR APMAP APOD APOL4 APOLD1 AQP1 AQP7 ARAP2 ARCN1 AREL1 ARF1 ARFGAP3 ARFGEF2 ARHGAP10 ARHGAP19 ARHGAP21 ARHGAP24 ARHGAP31 ARHGAP44 ARHGAP6 ARHGDIA ARHGDIB ARHGEF1 ARHGEF9 ARID5A ARL2BP ARMCX5 ARMH3 ARNT ARNT2 ARPC2 ARPC4 ARPC5 ARPC5L ARPIN-AP3S2 ARSJ ARV1 ASB1 ASB7 ASCC2 ASCC3 ASH1L ASH2L ASIC3 ASL ASMTL ASPHD2 ASTE1 ASXL3 ATAD2 ATAD2B ATG13 ATG3 ATG4D ATG9A ATL3 ATN1 ATOH8 ATP10B ATP11B ATP2A2 ATP5F1C ATP5PF ATP6AP1 ATP6V1B2 ATP6V1E1 ATP7A ATP7B ATP9A ATRN ATXN7L3 AXIN2 B3GALNT1 B3GALT6 B3GAT1 B3GLCT B3GNT5 B4GALT3 B4GALT5 BAALC BACE1 BACH1 BAG3 BAG5 BAIAP2 BAMBI BASP1 BCCIP BCHE BCL2 BCLAF1 BCOR BCS1L BEND5 BFSP1 BICC1 BIVM BLID BLOC1S3 BLTP3B BMP5 BMPR1B BMPR2 BNC1 BNC2 BNIP1 BNIP2 BNIP3 BOP1 BRD3 BRD9 BRPF1 BRPF3 BSN BTBD3 BTBD6 BTF3 BTN2A1 BUD23 BYSL BZW1 C11orf24 C17orf58 C19orf47 C19orf53 C1QTNF1 C1QTNF4 C1S C1orf198 C1orf226 C2CD2L C3orf70 C6orf89 C8orf58 C8orf76 C8orf82 C9orf78 CACNA1C CACNA1G CACNG7 CADM2 CADM4 CALB1 CALM1 CALR CALU CAMK2D CAMK2N1 CANT1 CANX CAP1 CAPN10 CAPN2 CAPN5 CAPNS1 CAPZA1 CASC3 CASP2 CASZ1 CAT CBFB CBL CBLB CBLL1 CBR3 CBX3 CBX4 CBX6 CBY1 CCAR2 CCBE1 CCDC12 CCDC124 CCDC160 CCDC167 CCDC174 CCDC180 CCDC25 CCDC40 CCDC47 CCDC59 CCDC80 CCDC82 CCDC85C CCDC91 CCDC97 CCL2 CCN2 CCND2 CCNK CCSER2 CCT7 CD276 CD2BP2 CD4 CD58 CD81 CD83 CD99 CD99L2 CDC25A CDC37 CDC42 CDC42BPA CDC5L CDH11 CDH4 CDH7 CDHR3 CDK16 CDK2AP1 CDK6 CDKL5 CDKN1B CDON CDR2 CDT1 CDV3 CDYL CEBPG CEBPZ CELF1 CELF2 CENPL CENPVL3 CEP112 CEP170 CEP20 CEP85L CER1 CERCAM CERS1 CERS6 CES2 CETN3 CFAP144 CFAP221 CFAP276 CFAP300 CFAP46 CFAP92 CFL1 CFL2 CGGBP1 CHAF1B CHD8 CHERP CHGA CHKA CHMP4B CHMP6 CHN1 CHPF2 CHST10 CHST12 CHST15 CHST3 CHST7 CHSY1 CHSY3 CHTOP CIAO1 CIPC CISD3 CIZ1 CKAP2L CKAP4 CKLF CLEC1A CLK3 CLMP CLPB CLPTM1 CLPTM1L CLPX CLTC CLTCL1 CLYBL CMAS CMKLR1 CMTM1 CMTM3 CNIH3 CNMD CNOT10 CNOT3 CNP CNPPD1 CNPY1 CNPY3 CNRIP1 CNTFR CNTN1 CNTN4 COBLL1 COG4 COL12A1 COL23A1 COL26A1 COL6A1 COL6A2 COL6A3 COLEC12 COPA COPB2 COPG1 COPG2 COPS5 COPS7A CORO1C CORO2B COTL1 COX17 COX20 COX5A CP CPEB4 CPED1 CPLX1 CPNE2 CPSF2 CPSF7 CPXM1 CRAT CREB3L2 CRELD2 CRISPLD1 CRK CRPPA CRTAP CRTC3 CRYM CS CSGALNACT2 CSMD2 CSNK1D CSPG4 CSRNP2 CSTF2T CTBP2 CTDNEP1 CTDSP2 CTNNA2 CTNND1 CTNND2 CTNS CTRL CTSA CTSK CUL5 CWC15 CX3CL1 CXXC1 CXorf38 CYP1B1 CYP24A1 CYP27A1 CYP4V2 CYTH1 CYTH3 CYTL1 DAB1 DAB2 DACT3 DAD1 DAP DAP3 DAPK1 DBN1 DBNDD1 DBNL DCAF1 DCAF11 DCAF12L2 DCAF13 DCAF7 DCAKD DCBLD1 DCHS1 DCLK2 DCN DCP1A DCTD DCTN2 DCTN5 DCTN6 DDAH1 DDB1 DDOST DDR2 DDX1 DDX10 DDX19A DDX21 DDX3X DDX56 DECR1 DEGS1 DEK DENND2B DENR DGCR6L DGKB DGKZ DHPS DHRS11 DHRS4 DHRS4L2 DHTKD1 DHX29 DHX37 DHX8 DIAPH1 DICER1 DIP2C DIS3 DISC1 DISP1 DISP2 DLC1 DLGAP3 DLX1 DLX2 DNAJA1 DNAJB11 DNAJB12 DNAJB6 DNAJC13 DNAJC14 DNAJC17 DNAJC21 DNAJC3 DNAJC5 DNAJC7 DNER DNM3 DNMT1 DNTTIP1 DOCK1 DOCK5 DOCK9 DOK3 DOK5 DPH1 DPH3 DPM1 DPP9 DPY19L1 DR1 DRAP1 DROSHA DRP2 DSCAML1 DSE DSEL DSN1 DTD2 DTX4 DUS3L DUSP7 DYNLT3 DYRK2 E2F6 EBF1 EBF4 ECD ECPAS ECRG4 EDN3 EDNRA EEF1AKMT1 EEF1E1 EEF2KMT EFCC1 EFHD2 EFNB2 EFNB3 EFR3A EFTUD2 EGFR EHD4 EID1 EIF1 EIF1AD EIF2A EIF2AK2 EIF2B3 EIF2D EIF2S1 EIF3B EIF3C EIF3J EIF4A3 EIF4G1 EIF4G2 EIF5 ELAC1 ELAVL1 ELF1 ELK3 ELL ELMO2 ELOA ELOC ELOVL4 EMC7 EME2 EN1 EN2 ENDOD1 ENKUR ENOPH1 ENOX2 ENPP1 ENPP2 ENTPD6 EOLA1 EP400 EPB41L1 EPB41L2 EPB41L3 EPB41L4A EPB41L4B EPC1 EPHA3 EPM2AIP1 EPN2 EPOP EPS15L1 EPS8 ERBB4 ERCC3 ERGIC1 ERGIC2 ERLIN1 ERMP1 ERO1B ERRFI1 ESD ESPN ESS2 ETFB ETFDH ETNK2 ETV6 EVA1B EVC EVI5 EWSR1 EXOC2 EXOC3 EXOC7 EXOSC4 EXOSC6 EXT2 EYA1 FADS2 FAF2 FAHD2A FAM114A2 FAM120A FAM133B FAM167A FAM168B FAM171B FAM177A1 FAM184A FAM193A FAM20B FAM219A FAM3A FAM3C FAM89A FAP FARSA FAS FAT1 FAT4 FBLL1 FBLN2 FBRS FBXL18 FBXO45 FBXO9 FBXW5 FCHSD2 FDFT1 FEM1A FEM1B FER FERMT2 FEZ1 FGD5 FGFR1 FGFR1OP2 FGFR2 FGFR3 FIGNL1 FKBP14 FLI1 FLOT2 FMOD FN3KRP FNBP1 FNDC3B FOXB1 FOXC1 FOXF2 FOXJ1 FOXO1 FRAT2 FREM1 FREM2 FRMD6 FRMPD3 FRS2 FRZB FSCN1 FTH1 FTO FUBP1 FUBP3 FUT4 FXR2 FYN FZD10 FZD7 FZR1 GAL3ST4 GALK1 GALNT10 GALNT2 GALNT4 GALT GANAB GAS2 GASK1B GATAD2A GBA1 GBE1 GBF1 GBX2 GDAP1 GDF10 GDPGP1 GGA3 GIPC1 GIT1 GLCE GLE1 GLG1 GLI2 GLRX2 GLYR1 GMEB1 GMPS GNA12 GNA13 GNAI1 GNAI3 GNAQ GNB2 GNB4 GNG12 GNG2 GNG7 GNL1 GNS GOLGA5 GOLM2 GOLT1B GORASP1 GOSR1 GOSR2 GOT1 GPATCH1 GPATCH11 GPATCH3 GPATCH4 GPC1 GPC4 GPHRA GPM6B GPR137B GPR153 GPRC5B GPSM2 GPSM3 GPX7 GRIA2 GRIA4 GRID1 GRIK1 GRK2 GRM3 GRSF1 GRWD1 GSK3A GSN GSPT1 GSTO1 GTF2A1 GTF2H1 GTF2H2 GTF3C1 GTPBP1 GTPBP4 GTPBP6 GUCD1 GYG1 GYPC GYS1 H1-2 H2BC3 H2BW2 HARS1 HAS2 HAUS7 HCFC1 HCRTR2 HDAC2 HDX HEATR3 HEG1 HENMT1 HERC2 HES3 HEXA HEY2 HGD HGH1 HIP1 HIPK2 HIPK3 HK1 HLTF HM13 HMCN1 HMGA2 HMGB1 HMGXB4 HNRNPDL HNRNPK HNRNPUL1 HPCAL1 HRAS HS3ST3B1 HSD17B4 HSDL2 HSP90AB1 HSP90B1 HSPA12B HSPA4 HSPA5 HSPA8 HSPA9 HSPD1 HSPE1-MOB4 HSPH1 HYI HYPK IAH1 IBTK ID1 ID2 ID3 IDE IER2 IER5 IER5L IFI44 IFI44L IFIT5 IFITM1 IFNGR1 IGDCC3 IGF1R IGF2BP3 IGFBP6 IGFBPL1 IGSF11 IK IKBKE IKZF1 IL1RAP IL6ST ILK IMMT INAFM2 ING1 INKA1 INPP1 INPP4B INTS5 IPO11 IPO13 IPO7 IQCE IQGAP1 IQGAP2 IQSEC1 IQSEC2 IREB2 IRF2BPL IRS1 IRX1 IRX2 IRX3 IRX5 ISG20L2 ISLR ITFG1 ITGA11 ITGA9 ITM2A ITM2C ITPK1 ITPR2 ITPR3 ITPRIP IVD JADE3 JAK1 JAM2 JAM3 JARID2 JAZF1 JCAD KANK2 KANK4 KARS1 KAT5 KATNA1 KAZN KCNA2 KCNA3 KCNG1 KCNK2 KCNK5 KCTD10 KCTD11 KCTD12 KCTD15 KCTD2 KCTD20 KDELR2 KDM1B KDM5A KHDRBS3 KHSRP KIAA2013 KIDINS220 KIF26B KIF2A KIF3B KIF4A KIF5A KIFAP3 KIFC1 KIFC3 KLC1 KLF12 KLF2 KLF3 KLF6 KLHDC10 KLHL15 KLHL25 KLHL29 KLHL42 KLHL7 KLHL9 KLRD1 KMT2C KMT5A KMT5B KNOP1 KPNA1 KPNA3 KPNA6 KPNB1 KREMEN1 KRR1 KSR1 L3MBTL2 LAMA1 LAMA2 LAMA4 LAMB1 LAMB2 LAMC1 LAMC3 LAMTOR5 LANCL2 LARP1B LARP4B LASP1 LATS1 LDLR LDLRAP1 LEMD2 LEMD3 LETM2 LHFPL6 LIFR LIG1 LIMA1 LIMCH1 LIMD1 LIN7A LINC02798 LINGO1 LIPA LIPG LITAF LMF1 LMF2 LMNB2 LMO7 LMTK2 LNPEP LNPK LOC105379199 LPAR1 LPCAT1 LPIN2 LRCH1 LRCH3 LRFN4 LRP3 LRP4 LRP8 LRRC10B LRRC17 LRRC3 LRRC47 LRRC4B LRRC4C LRRC55 LRRC59 LRRC8A LRRCC1 LRRFIP1 LRRTM1 LRWD1 LSAMP LSM11 LTBP3 LTN1 LTV1 LUM LYAR LYPD6 LYRM2 LYZ MACIR MACROD2 MACROH2A1 MAD1L1 MADD MAF MAFF MAGED4B MAGOHB MALT1 MAML2 MAML3 MAMLD1 MAN2A2 MAN2B2 MAP1S MAP2 MAP3K20 MAP3K8 MAP4 MAP7 MAP7D3 MAPK10 MAPK9 MAPKBP1 MAPRE1 MARCHF3 MARCHF6 MARCHF8 MARCKS MARK2 MARS2 MARVELD1 MATN2 MAX MAZ MBD1 MBD6 MBLAC2 MBTPS1 MCEE MCF2L2 MCM2 MDC1 MDFI MDGA2 MEAK7 MED1 MED12 MED13 MED13L MED17 MED22 MED27 MEGF10 MEGF9 MEIS3 MEOX2 MESD METTL16 MEX3B MEX3C MFHAS1 MFN2 MFSD1 MGAT1 MGP MIA MIA3 MID1 MID1IP1 MID2 MIEF1 MINDY3 MIOS MLC1 MLEC MLH1 MLH3 MLX MLYCD MMAA MMACHC MMP16 MMP2 MMP25 MMUT MNT MON1A MON1B MORF4L1 MORF4L2 MOSPD1 MOXD1 MPC1 MPHOSPH6 MRFAP1 MRGBP MRM2 MROH1 MRPL35 MRPL39 MRPS14 MRPS17 MRPS35 MRPS6 MSANTD3 MSH5 MSH6 MSL3 MSN MSRA MSRB2 MSX1 MSX2 MT2A MTARC2 MTCL1 MTDH MTMR1 MTMR2 MTPN MTRES1 MTREX MTSS1 MTTP MTUS1 MUC12 MVB12B MVK MXD3 MYCBP2 MYCL MYDGF MYH3 MYL12A MYLIP MYO9A MYORG NAA25 NAA60 NAB2 NABP1 NABP2 NACC2 NAGK NAGPA NARS1 NAV2 NBN NCALD NCAM1 NCAM2 NCBP1 NCBP2 NCKAP5 NCLN NCOA5 NCOA6 NDRG2 NDRG3 NDST3 NDUFA8 NDUFB10 NDUFS2 NDUFS4 NDUFV1 NDUFV2 NDUFV3 NECAB2 NEDD9 NELFA NELFCD NET1 NF2 NFATC1 NFE2L1 NFIA NFIB NFIC NFIX NFYA NGFR NHS NHSL1 NHSL2 NID2 NINJ1 NIP7 NIPAL2 NISCH NKD1 NMB NME1-NME2 NMT1 NNAT NOC2L NOC3L NOL10 NOLC1 NOMO3 NOP14 NOP16 NOP58 NOS1AP NOTCH2NLC NOVA1 NPAS3 NPIPA9 NR2F1 NR2F2 NR3C1 NRBP2 NRDE2 NRF1 NRGN NRP2 NRSN2 NRXN1 NSD1 NSFL1C NSUN2 NSUN3 NSUN4 NT5E NUBP1 NUBP2 NUDCD3 NUDT12 NUDT21 NUDT3 NUFIP2 NUP188 NUP214 NUP43 NUP50 NUP62 NUP88 NXN OAF ODAD2 ODF2 OGDH OGFR OLFM1 OLFML1 OLFML2A OLFML3 OLIG1 OLIG2 OLIG3 ONECUT1 OPA3 OPRK1 ORAI1 OS9 OSBPL3 OSGIN2 OSTF1 OTOR OTUB2 OTUD1 OVCA2 P3H4 P4HA1 P4HB PABIR1 PABPC4L PABPC5 PACS1 PACSIN2 PAK1 PAK1IP1 PALM2AKAP2 PANK1 PANK4 PANX1 PAQR4 PAQR7 PATL1 PAX5 PAX8 PAXIP1 PBRM1 PBX1 PBX3 PBX4 PCBP1 PCDH1 PCDH10 PCDH11X PCDH15 PCDH18 PCDH19 PCDH8 PCDH9 PCDHB11 PCDHB13 PCDHB14 PCDHB15 PCDHB16 PCDHB5 PCDHGA9 PCDHGB1 PCDHGB6 PCDHGC3 PCDHGC4 PCM1 PCMT1 PCYT1A PCYT1B PDAP1 PDCL PDE1A PDE3A PDE4B PDGFC PDHA1 PDIA3 PDIA4 PDIA5 PDIA6 PDK3 PDLIM5 PDPN PDS5B PDSS2 PDZD2 PDZD8 PDZRN3 PEAR1 PEDS1 PELI1 PELP1 PES1 PEX11B PEX3 PFAS PFDN6 PFKFB3 PGBD5 PGCKA1 PHACTR4 PHC3 PHF12 PHF2 PHF20L1 PHF21A PHF21B PHF8 PHLDA1 PHLDB2 PHLPP1 PI15 PI4KA PICALM PIGT PIGX PIK3C2B PIK3CB PIK3R2 PIM3 PIN1 PIP4K2B PIP5K1B PIPOX PIR PITPNA PITPNB PJA2 PKD1 PKDCC PKM PKNOX2 PLA2G7 PLAGL1 PLAT PLAUR PLCB1 PLCB2 PLD1 PLD5 PLEC PLEKHF2 PLEKHH3 PLEKHJ1 PLOD1 PLOD2 PLPP2 PLPPR1 PLRG1 PLTP PLXNA2 PLXNB2 PLXNC1 PMAIP1 PML PMM1 PMP22 PNMA2 POC5 PODXL PODXL2 POFUT4 POGLUT3 POLA1 POLDIP2 POLDIP3 POLH POLK POLR1B POLR1G POLR2B POLR2E POLR3A POLR3B POLR3D POLR3G POM121 POM121C POMP PON2 POR POU3F2 POU3F3 POU3F4 PPAN PPARD PPFIA2 PPFIBP2 PPHLN1 PPIB PPIC PPIL2 PPM1A PPM1B PPM1F PPP1R12B PPP1R15A PPP1R15B PPP1R16A PPP1R16B PPP1R3F PPP1R7 PPP1R8 PPP1R9B PPP2R1A PPP2R2D PPP2R5D PPP3R1 PPP4R1 PPP6R2 PPT2 PQBP1 PRC1 PRDM10 PRDM11 PRDM2 PREB PREP PREX1 PRKACA PRKAG1 PRKAR1A PRKCA PRKCD PRKD3 PRKG1 PRMT2 PRMT6 PRMT8 PRNP PROCR PRPF18 PRPF19 PRPF4 PRPF8 PRPSAP1 PRR11 PRR16 PRRC2A PRRC2C PRRX1 PSD3 PSMA1 PSMA3 PSMC1 PSMC3 PSMC3IP PSMC5 PSMC6 PSMD1 PSMD12 PSMD13 PSMD3 PSMD4 PSMD6 PSMD8 PSMD9 PSME3IP1 PSME4 PTCH1 PTGS2 PTN PTOV1 PTPA PTPN11 PTPN2 PTPN9 PTPRA PTPRD PTPRG PTX3 PUM3 PURA PWWP3A PXDC1 PXK PXMP2 PYROXD1 QKI QSOX2 R3HCC1 RAB14 RAB15 RAB18 RAB1A RAB21 RAB35 RAB39A RAB3IL1 RAB6A RAB7A RABEP1 RABEPK RABL3 RAC1 RALB RALGAPB RALYL RANBP10 RANBP3 RANBP9 RAP1A RAP1GDS1 RAP2C RAPGEF1 RAPGEF5 RAPH1 RARG RARRES2 RASA1 RASA3 RASA4B RASAL2 RASSF2 RASSF3 RASSF8 RB1 RBCK1 RBM22 RBM26 RBM3 RBM33 RBM39 RBM8A RBMS3 RBMXL1 RBP4 RBPMS2 RBSN RCC2 RCL1 RDH10 RELL1 REPS1 REPS2 RER1 RETREG2 REV1 REXO1 REXO5 RFC1 RFTN2 RFX4 RGCC RGL1 RGL2 RGP1 RGS20 RGS3 RHOA RHOB RHOBTB3 RHOJ RIBC2 RIMBP2 RIN3 RIOK1 RIPK1 RIPOR2 RLIM RMDN3 RND1 RNF126 RNF138 RNF150 RNF185 RNF216 RNF217 RNF24 RNF41 RNF43 RNFT1 ROBO1 ROR2 RPL17-C18orf32 RPL7L1 RPN1 RPRM RPS6KA5 RPS6KB1 RPS6KC1 RPTOR RPUSD1 RRAGA RRP36 RRP7A RRP8 RRP9 RSAD1 RSPRY1 RTF2 RTL5 RTL8B RTL8C RTN4RL1 RUVBL1 RUVBL2 RWDD1 S100B S1PR3 SACM1L SACS SAMD1 SAMD4B SAMD8 SAP30L SARS1 SASH1 SAT1 SATB2 SBDS SC5D SCARF2 SCFD1 SCFD2 SCG3 SCML1 SCN1A SCN3A SCRN1 SCYL1 SDC3 SDE2 SDF2L1 SDK1 SEC11C SEC14L1 SEC16A SEC24A SEC24D SEC31A SEC61A1 SEC61A2 SEC61G SECISBP2 SEL1L SELENON SELENOS SEMA3A SEMA3D SEMA5A SEMA5B SEPHS1 SEPTIN11 SEPTIN2 SEPTIN5 SEPTIN6 SEPTIN7 SEPTIN9 SERBP1 SERPINB6 SERPINH1 SERTAD2 SERTAD4 SET SETBP1 SETMAR SF3A2 SF3A3 SF3B2 SF3B4 SFPQ SFSWAP SFT2D1 SFXN5 SGCD SGCE SGPP2 SH2B1 SH2B2 SH3BGRL SH3BGRL3 SH3BP2 SH3BP5 SH3BP5L SH3D19 SH3GLB1 SH3KBP1 SH3PXD2B SH3RF3 SHC3 SHCBP1 SHOX2 SHROOM2 SHROOM4 SIAE SIK1 SIN3A SIN3B SIPA1L2 SIRPA SIRT3 SIX5 SKA1 SKA2 SKIC8 SKIDA1 SLC12A2 SLC1A3 SLC22A23 SLC23A2 SLC25A11 SLC25A15 SLC25A25 SLC25A44 SLC25A5 SLC25A53 SLC25A6 SLC27A4 SLC2A10 SLC30A4 SLC35B1 SLC35B3 SLC35C1 SLC35D1 SLC35E3 SLC35F1 SLC35F6 SLC35G2 SLC38A12 SLC38A5 SLC39A3 SLC39A5 SLC43A1 SLC44A1 SLC45A4 SLC4A2 SLC4A4 SLC71A2 SLC7A8 SLCO4A1 SLF2 SLFNL1 SLITRK3 SMARCA1 SMARCA2 SMARCE1 SMC2 SMIM12 SMNDC1 SMOX SMPD1 SMPD3 SNAI2 SNAPC5 SNCA SND1 SNRNP200 SNRNP25 SNRPB2 SNRPD1 SNTA1 SNTG1 SNUPN SNW1 SNX27 SNX3 SNX4 SNX8 SOBP SOCS2 SORBS1 SOSTDC1 SOWAHC SOX12 SOX13 SOX6 SOX8 SOX9 SPARCL1 SPATS2L SPCS3 SPHK1 SPIN4 SPINDOC SPIRE1 SPOP SPOUT1 SPRED1 SPRED2 SPRING1 SPRY2 SPRY4 SPSB4 SPTAN1 SQLE SRCAP SREBF2 SRF SRGAP1 SRGAP2 SRGAP2C SRP54 SRP68 SRPK2 SRRT SSBP4 SSR1 SSR3 SSRP1 ST13 ST3GAL4 ST6GALNAC3 ST6GALNAC5 ST7 ST8SIA4 STAM2 STARD8 STAT3 STEAP1B STIL STIM2 STING1 STIP1 STK35 STK39 STMN3 STON2 STOX2 STRN4 STT3A STUB1 STX10 STX12 STXBP5L SUB1 SUCLG1 SUGT1 SULF2 SUN1 SUN2 SUPT16H SUPT20H SURF4 SVEP1 SYAP1 SYBU SYMPK SYNCRIP SYNE1 SYNJ1 SYNPO SYNRG SYVN1 SZRD1 TAB3 TACC1 TACC2 TAF12 TAF2 TAF3 TAF5L TAMALIN TANC1 TANC2 TANGO2 TAOK3 TARDBP TARS1 TASOR2 TBC1D10A TBC1D10C TBC1D24 TBC1D9B TBL3 TBX1 TBX15 TBX2 TCEA1 TCEAL3 TCEANC TCF12 TCF25 TCF7L2 TCP11L1 TDRD3 TELO2 TENT4A TENT5A TES TESMIN TET3 TEX2 TEX264 TFAP2B TFE3 TFIP11 TGFB1I1 TGFBI TGFBR1 TGFBR2 TGOLN2 THAP1 THAP4 THG1L THRAP3 THSD7A THUMPD1 THY1 TIAL1 TIGD6 TIGD7 TIMELESS TIMM21 TIMM8B TIMP2 TIMP3 TIPIN TIRAP TK2 TLE2 TLE5 TLN1 TLN2 TM2D3 TM4SF18 TM4SF19 TMBIM4 TMC6 TMEM117 TMEM119 TMEM126A TMEM127 TMEM131L TMEM132B TMEM132C TMEM158 TMEM17 TMEM18 TMEM185B TMEM198 TMEM200C TMEM201 TMEM214 TMEM229A TMEM250 TMEM263 TMEM268 TMEM37 TMEM39B TMEM43 TMEM47 TMEM70 TMEM94 TMOD3 TMPO TMSB4X TMT1A TMTC2 TMX2 TMX4 TNC TNFRSF11B TNFRSF19 TNFRSF1A TNFRSF21 TNIK TNS1 TNS2 TOLLIP TOMM40 TOMM40L TOPBP1 TOX TOX2 TP53RK TPD52L1 TPM3 TPM4 TRA2A TRAF3IP2 TRAF4 TRAF5 TRAFD1 TRAM2 TRAPPC11 TRAPPC12 TRERF1 TRIB2 TRIL TRIM2 TRIM28 TRIM41 TRIM9 TRIP12 TRMO TRMT1L TRMT6 TRMT61A TRNP1 TRPS1 TRRAP TSC22D2 TSHZ3 TSLIG3C TSN TSNAX TSPAN11 TSPAN14 TSSC4 TTC21B TTC38 TTL TTLL4 TTYH3 TUBB2A TUBB2B TUBB6 TUBGCP2 TUBGCP3 TUNAR TWIST1 TWSG1 TXNDC9 TYSND1 TYW1 TYW1B UBA2 UBALD1 UBAP1 UBAP2L UBASH3B UBE2A UBE2E3 UBE2K UBE2L3 UBE2Q2 UBE2R2 UBE3B UBE3C UBE4A UBP1 UBTF UBXN2A UCHL5 UCK1 UFD1 UFM1 UFSP2 UGGT1 ULK2 UNC13A UNC5C UNC80 URGCP USB1 USF2 USF3 USP1 USP10 USP11 USP13 USP14 USP15 USP16 USP22 USP32 USP36 USP38 USP45 USP6NL USP7 USP9X UTP11 UTP14A UTP23 UXS1 VBP1 VCAM1 VCAN VCL VCP VDAC1 VDAC3 VEZT VLDLR VMA12 VMP1 VPS16 VPS26C VPS29 VPS35L VPS37C VPS41 VPS45 VPS4A VPS50 VPS51 VSTM2L VSTM4 VTI1B VWA1 WAPL WARS2 WASHC2C WBP11 WDR1 WDR20 WDR33 WDR44 WDR55 WDR5B WDR82 WIPF1 WIZ WLS WNT3 WNT5A WNT9B WRNIP1 WSCD1 WSCD2 WWC2 WWC3 WWP2 WWTR1 XAB2 XPA XPNPEP1 XPO4 XRRA1 XXYLT1 XYLB YAP1 YARS1 YES1 YIPF4 YIPF5 YJU2 YKT6 YTHDF1 YWHAB YWHAG YWHAH YY1AP1 YY2 ZBED1 ZBED4 ZBTB1 ZBTB11 ZBTB34 ZBTB48 ZC3H14 ZC3H15 ZC3H3 ZCCHC2 ZCCHC24 ZCCHC3 ZCWPW1 ZDHHC2 ZDHHC3 ZDHHC5 ZDHHC8 ZEB2 ZFP3 ZFP36 ZFP36L2 ZFP69B ZFPM2 ZFR ZFX ZFYVE16 ZFYVE21 ZHX2 ZHX3 ZIC2 ZIC5 ZKSCAN1 ZMAT2 ZMAT4 ZMIZ1 ZMYM6 ZMYND11 ZMYND8 ZNF106 ZNF136 ZNF146 ZNF17 ZNF175 ZNF202 ZNF213 ZNF22 ZNF226 ZNF25 ZNF256 ZNF275 ZNF282 ZNF300 ZNF302 ZNF304 ZNF318 ZNF320 ZNF329 ZNF333 ZNF346 ZNF354A ZNF367 ZNF410 ZNF415 ZNF423 ZNF426 ZNF428 ZNF436 ZNF438 ZNF44 ZNF442 ZNF507 ZNF524 ZNF536 ZNF546 ZNF587 ZNF592 ZNF596 ZNF598 ZNF611 ZNF622 ZNF624 ZNF625 ZNF658 ZNF677 ZNF678 ZNF684 ZNF687 ZNF699 ZNF709 ZNF710 ZNF768 ZNF772 ZNF777 ZNF791 ZNF800 ZNF827 ZNF830 ZNF853 ZNF862 ZNF880 ZNRD2 ZNRF3 ZSCAN2 ZSCAN25 ZSWIM6 ZSWIM8 ZXDC ZYX ZZEF1
Column: 13578_2025_1443_MOESM9_ESM.xlsx-HD-NSCs-HD-NSCs

Paper: PMC12239503 (part 1 of 5)
